Source: Rummagene, which extracts columns of genes from supplementary tables. Genes are given as human symbols even where the study used another organism, and not in the table's order.

Genes (495): PCDHGB2, TCEA2, STRC, GRIN2D, RIMS2, ABCA13, WHRN, HEY2, MICALL2, TMC5, RNASE10, AP1G2, ATXN7L2, CDK10, WFDC2, CHD3, TP53I11, KRT8, ARAP1, DPYSL4, B4GALNT1, DDX11, ALPP, FOXL2NB, HES2, AOC2, CSAD, TTYH3, BRAT1, PDE7A, PTPRQ, CCDC57, KLRD1, RAD9A, DENND3, RASGRF1, CCDC88B, DLL1, RADX, CYP27C1, CCDC150, FAM131B, ANKZF1, SCAMP5, HOXC6, ATP6V1B1, FBXL18, SORCS2, TTC9C, SEMA6D, ATF7IP2, SPATA6L, STAG3, LYPD6B, KCNJ14, PSG4, PGM2L1, TRIM6-TRIM34, C1QTNF6, FAM171B, MMP10, KCP, OSBPL7, ZNF488, AKR1C3, TNFSF9, CEL, TBC1D3H, NICOL1, SLC4A3, PAN2, PSD, PNN, IL11, CHPF, SAA2, HSPBAP1, IDO1, ZNF117, TRAFD1, NKX2-5, MOK, HOXB3, DAGLB, ALDH1L1, TSSK4, DNHD1, SERPINF2, LAMA5, STARD4, USP35, AIMP2, KCNS3, SLX1A, OVGP1, AIFM3, LIPC, IFT140, ZNF862, ARAP3, TMEM44, LYPD1, DTX4, MMP1, L3MBTL3, NOXA1, APBB3, HAGHL, MC1R, ISYNA1, ADAMTS13, TBC1D3, FOXD4, DDR1, PILRB, KLHL17, EDIL3, KCNK4, ACSF2, LURAP1L, NEIL1, LGALS4, PLAAT4, BRICD5, NFE2, PLAU, SLC22A17, LGALS8, UCN2, ZFYVE27, EIF2AK1, ZFTA, ANKS6, NPFF, PLAG1, HOXB2, GCNT3, TSPAN15, PLAAT2, WDR97, ZSCAN9, RAD52, HAP1, HSD17B3, AMH, PEX6, GDF15, TOR4A, FLYWCH1, TGM2, ST6GALNAC5, RAI1, BMP1, STK36, FXYD5, ALCAM, PPP2R2B, PLXNB3, ADGRG1, SYT12, CEP41, MAPK10, EVA1A, PADI3, MDK, RAG1, TCIRG1, CCDC14, SSH3, LYG1, REM2, RAB15, HOXC4, GAA, GBP3, IGFBP3, GAD1, ZNF692, NAT14, RNF112, TUBG2, FADS3, P2RY6, SPPL2B, HOXA1, TCN1, HOXA5, AAAS, SLC26A6, HDAC10, PMS2, ZNF641, LOXL2, CNIH2, KMT5C, LOXL4, TP73, RBM39, PLCG1, ANO9, PRSS53, EOLA2, LRRC61, RASD2, DAGLA, TINAGL1, RHBDL1, MAPK8IP3, PCTP, PDLIM1, PIF1, SPINDOC, WDR86, MTRF1, SLC16A3, CENPW, ETV1, RAD51AP2, PAQR6, TRIM6, FYB1, KRT15, NKX2-1, LPCAT4, LEMD1, GJC2, IL18BP, CCDC154, DOC2A, EPB41L1, HSFX2, ZNF707, TMEM132A, GFI1, DNAH17, PRRT1, PSTPIP2, INPPL1, ITGA3, TMC4, CCDC78, SULT1A4, METTL17, TMC6, CCNO, JAG2, CDHR2, HTR7, CCDC39, FMO3, FBXO2, AP5Z1, NPIPB7, TNFSF10, STRA6, FHAD1, PCDHGA10, SRGAP3, TRPV1, ADA, GRIN2C, PSRC1, RHPN2, TONSL, CDK18, ANKRD36B, SLC9A5, COL4A6, ATAD3C, GABRE, BHLHE41, SCX, ZNF467, ZGLP1, EPHB2, ADH1C, PTPRU, PTPRH, EXOC3L2, VAV1, IQCE, PCDHGA4, CFI, MEN1, CDC42BPG, LAMB3, CDKL3, ZNF284, TROAP, IFITM10, MED12L, PCSK4, STX1A, YBX2, CDK5RAP1, ZNG1E, STEAP3, ZNF133, TG, NBPF3, KYNU, TTLL10, MAFA, ALDH3B1, SEMA3A, COL27A1, KNDC1, MOV10, PEG10, ERO1B, PTGES, GNRH1, RSKR, DSG2, STK11IP, DGKH, FGF13, ZNF251, CTXN1, RHPN1, NCKAP5L, BCL6, STARD3NL, RNF216, DPH7, DTX3, FBN2, TNFAIP2, ADAP1, CPLX1, UNC93B1, CCNJL, NPIPB3, CFB, IDUA, DQX1, MYO16, CCDC191, CYP2E1, HSF4, GNGT1, LZTS2, ARHGEF16, AGRN, CHKA, CFAP251, SCRN1, ARRDC4, SAXO4, SPIRE2, FHOD3, OGT, SLC2A9, NRG4, TMEM156, CDK3, PTK2B, VWCE, ABHD8, FAM20C, NAA40, IRF5, SLC4A2, WDR90, SPP1, DND1, KRT81, COL4A5, LRRC37A3, FBXL2, TGFBI, SLC52A1, PRPF39, SEC31B, RCE1, DNAAF3, RPS6KA4, HOMER3, PCED1B, HOXB7, KLC2, LDHB, CARD19, UNC5CL, OLR1, POU5F1, KHDC1, TRIM22, ARPC4-TTLL3, TRIM46, DGKA, ZDHHC4, AGAP9, PCDHB10, SIX4, SIPA1, SPEG, BMF, INPP1, EFNA1, ST6GALNAC2, NXPH4, KRT86, YJEFN3, SACK1E, SP140L, MELTF, SYT1, MUC4, FOXA1, PCNX3, ENGASE, RAB26, GIGYF1, COL22A1, SYCP2, COL11A2, CP, LRG1, CDH3, CCDC87, PIGR, PTHLH, LENG8, GATA3, AP3B2, CLDN15, TSSK3, MISP, CFAP44, TNNT2, STRIP2, TOP6BL, POU2AF3, HOXB6, BASP1, ANKRD13D, ZNF169, BATF2, CHAD, MUC16, SCPEP1, ZNF224, C6orf141, CLDN16, DNASE1L2, ABCC10, TMCC2, KHDC4, PTK7, ASS1, GSDMB, TBC1D8, GP1BA, PCDHB9, FAM193B, WNT10A, SPOCD1, HRK, ADCY6, TSPAN1, BORCS8-MEF2B, DHRS3, CPT1B, GSDMD, SEZ6L2, NTF4, RHBDF1, REC8, ITGB7, CAMK2N1, UCN, WDR72, EXOC3L4, NTN5, P4HA2, TMEM138, PIGG, INTS6L, FAT2, TOP3B, SAMD12, CLSTN3, FAM229A, NEURL4, TJP3, PITPNM1, GPRC5C, PIDD1, BSG, FBXO32, MCOLN3, PALM3, CELSR3, PIERCE1
Column: 41598_2019_44143_MOESM4_ESM.xls-Sheet1-Supplementary_Table_S7_Differential_gene_expression_analyses_of_OSCC_cell_lines
Caption: Dataset 3

Genes (1564): NES, SLC16A6, FCER1G, TSPAN7, CHST2, CXCR2, BEX4, APBB1, KRT6C, FLT1, CDC45, EBF1, CYTIP, PECAM1, PDE2A, SLC7A1, AKAP12, CENPP, GALNT1, ALDH3A1, STMP1, PREX1, FGF2, LYPD2, TNRC6C, RGS11, ZNF853, ACADS, CXCL14, FMC1-LUC7L2, KCNN3, SMIM14, MYADM, ZDHHC21, SLC2A3, DIPK2B, RPSA2, ADA2, LRRC26, PAMR1, TNFRSF11A, FZD7, SLC29A1, FOSB, CCDC3, CNTFR, PRELP, CGNL1, LHFPL6, EPB41L3, MTCL1, CR1, FLI1, FLT4, PCSK2, NDNF, BAMBI, GLIPR2, MTF1, PELI1, ACTA1, CDH11, BCL2, RASGEF1B, SRPX, GPR65, DOCK11, CMA1, EHD3, TTC12, SERTAD2, LGI3, CALB2, NPR2, KRT13, DOC2B, S100A8, RSPO3, ZFP28, KRT19, PLP1, PDLIM3, LRRK2, HEYL, FARP1, PLPP3, PTPRC, ADGRL2, DDR2, LTBP1, FOXP1, NOS3, SFXN2, STOX2, BST1, EPGN, TRABD2B, FXYD6, JCAD, NOSTRIN, ACP3, HOOK1, PXMP2, TLR4, S100A9, PANK1, PRLR, LAT2, ANGPTL1, DDI2, DCHS1, TMX3, LY75, KCNJ11, IL7R, SPRED1, QPCT, RASGRP2, ACACB, FAM3B, LAMB4, PLA2G4D, ARHGAP42, BICC1, ARHGEF35, GRHL3, DNAJC30, FKBP5, EMILIN2, PLCE1, TPM2, KCNMA1, CMTM7, TNS2, TPRG1, PLEKHG4, TMPRSS11F, HEPH, DSC2, PLCD1, PPP1R15A, PTGS1, PLAA, PIGN, ZNF300, MYLK2, PCSK6, PMEL, PCDH18, TPSB2, CRTAC1, GMFG, MPZ, TENT5B, GIMAP6, CEP15, TSHZ1, CABLES1, SHROOM4, ANKRD22, DUSP5, IL1RN, ANKRD12, MYZAP, RCN3, RP2, FUOM, RORA, PDGFRL, TM4SF1, SPRR1A, BNIPL, PTPRB, DKK1, CA12, PLBD1, CPM, PPM1L, SDCBP2, LMO2, GSTA1, GGT6, TBX2, QPRT, ATP10D, ARLN, PRRT4, CKMT2, GFOD1, RHOU, ENPP2, IFITM2, PPP1R16B, CDIP1, RHCG, SNTB1, DPEP2, GCAT, NAGA, TTLL12, CCM2L, TBX1, PLCL2, PHLDA1, BMP2K, N4BP2, NHSL2, CD96, ZNF100, ITGBL1, MEF2C, AJAP1, EPSTI1, GLCE, CLIC2, SLC1A1, SERPINB3, GK, CD3E, KCNMB4, EIF4E3, ZNF461, KHK, JAM3, MYL9, ABHD14B, TUB, CMKLR1, GRHL1, TSPAN2, LRRC32, HSPB8, BSPRY, DAPL1, CCL2, RAB3IL1, SETMAR, MAGI1, ACE, ZNF28, DSG1, LGALS7B, CFAP20DC, SCN4B, EML1, PAQR5, OLFML2B, SPTSSB, SOWAHC, MXD1, LMO7, CD68, LANCL3, LYZ, PLEKHG1, RARRES2, PLXNA4, ZNF808, JSRP1, VIT, ZNF347, ATP5MC1, PITX2, MAPKAPK3, SLC2A5, ARHGEF26, SELPLG, PRKCB, RBM47, ENTPD1, RIMS4, HMCN1, C1orf162, TPPP3, LTB, SCARA5, ECM1, MOXD1, CH25H, ENPP1, EPDR1, TAGAP, THEM5, MAP9, GJB6, GALNT16, RELCH, IRF4, SFRP1, SPRR2D, PRG4, RYR1, KLHL15, PMAIP1, KIAA0586, DCUN1D3, CA3, ZNF528, EMILIN1, ZNF365, PDE4A, TPPP, TSPYL5, SPON1, CD300E, KLF6, IGSF6, NFAM1, B4GALNT2, FNDC1, UNC13B, CYTH4, OSBPL8, PTN, MYO1G, B3GNT8, NEBL, GLTP, SYNM, FGFR1, HCLS1, HLA-DPB1, KY, HDAC4, ASPN, CD24, TWIST2, SYTL3, RHEX, CXCL17, LCORL, COL3A1, CDH19, GIPC2, ZNF24, ZNF331, TMPRSS2, ZNF254, MYO5C, HOPX, MYH11, TFF3, N4BP3, NID1, SETBP1, RASD1, C6orf132, CPT1C, EIF4EBP3, HLA-DRB5, MAPRE2, NOTCH4, CACNA1H, GPC3, MAN1C1, OLFML1, TXNIP, CCDC69, DENND2A, MUC21, TNFSF12-TNFSF13, FAM3D, ECM2, PDZD8, ISM1, ARMCX6, CSRP2, LMOD1, SLC6A4, CTHRC1, STAC3, PDE3B, SLCO4A1, ABI3BP, CPVL, FERMT2, TMPRSS11D, FAM241A, CYP2J2, PPP2R2C, PSTPIP1, RECK, LDHD, METRNL, P2RY1, CERS3, CLEC14A, FBLN1, KLHL11, PDE4B, LGALS7, ELL2, ST3GAL4, LONRF2, CSF2RA, MME, NUAK2, ZBTB16, SLC27A2, PLEKHN1, ITM2A, GPT2, CCDC8, TUSC1, UBL3, IL2RB, PPP1R9A, WTIP, WAS, RNF152, CALD1, LSAMP, RDH12, KLF15, BORCS8, DIXDC1, ATP1B2, GEM, PCOLCE2, PLLP, TUBB2B, DOCK2, LRRC20, MAL2, CHI3L1, XG, FBLN2, APOD, ROBO3, HPGD, LST1, CLDN4, PI16, GGT5, KRT16, CTSV, SERPINB2, PERM1, COL4A4, SP5, IL36G, PCSK5, ACSS3, GRK5, SPRY2, SYNE3, FAT4, IFFO2, CAMK1, ENTREP1, ABCG2, C1orf116, COXFA4L2, RNF223, PDLIM2, ROR1, ZSCAN18, HMOX1, ANXA6, SETD9, TIMM8B, FETUB, NCKAP1L, ALOX12, TGM1, HERC6, RND3, SLC24A3, SOCS6, ZNF160, OSR1, SPOCK2, ALDH4A1, SNX31, IFFO1, CLCN3, ZNF611, PER3, RGS5, COL6A2, EVPLL, SLCO2A1, A2ML1, DCK, POLR2L, SGPP2, IGFBP4, ITGB5, ITGB2, FES, S100A16, EGFLAM, MUC15, MXRA8, PDGFRB, INO80C, ZNF14, MGP, MAP3K1, TMPRSS11A, ZNF433, SPRR2E, C1QTNF1, HBA1, RASGRP1, CAMK1D, EPS8L1, FGR, KRTDAP, NNMT, MAGIX, TTC39A, ERG, SPINK5, CTSW, ANKRD31, EBF3, SHC2, TMPRSS11B, HLA-DOA, TRIM24, KLF2, TMEM79, DEPTOR, FHL1, GALM, EVPL, MPZL2, ZNF577, SDR9C7, PAQR8, FADS1, MGST1, FUT2, MFRP, FCGR2A, POLR2J2, SLIT2, PLK3, SIGLEC1, DNASE1L3, HSPA12B, BMERB1, NOTCH3, ANO5, MKLN1, ZNF750, LIPE, AKR1B10, ADAMTSL4, COL18A1, ZNF506, CACNA1C, SPARCL1, KIAA1755, UCP2, ALDH6A1, SPRR1B, HBB, CD83, EVI2A, SERPINB7, CAVIN2, OSBPL6, SYNPO2, RHOJ, RASGRF2, ZNF441, GPX7, ALOX15B, ACTA2, CDH13, DIRAS3, MS4A6A, SREK1IP1, ZNF91, GPR183, ZFP36L2, THNSL2, GNG7, CD93, ACAA2, ZNF569, LPIN2, BLMH, FADS2, AADAC, MAP2, RELN, CX3CR1, ADAMTS17, FLG2, TNS1, RASIP1, PODXL2, LEPR, ANKRD44, SULT2B1, DGAT2, DMD, SPON2, MAP1A, SLC4A4, FGFBP1, YOD1, SLC9B2, MAML3, EGR3, S1PR1, DAB2, PHETA2, HSPB2, ITGB3, MEX3C, OLFML3, LIMS2, SRRM3, TMOD1, PADI2, GAS1, GPD1L, CILP, MSR1, RCAN2, ANPEP, FILIP1L, PHYHD1, IGFL1, KLHDC8A, CDK5R1, SPAG16, GATM, TMEM154, PRDM1, JUN, PARM1, ZNF71, ANXA1, RHOB, NCF4, AFF3, MGLL, BDH1, AMPH, LOXL3, SPRY4, FMO1, ACP5, GPRASP1, JAML, PLAAT1, FLVCR2, FRY, SPNS2, CRISPLD2, PLEKHO1, ISLR, SELENBP1, ADH1B, ZNF738, HAVCR2, IQGAP2, TIAM1, NPR1, DPT, PCDH19, ZNF502, CNFN, MYO1F, BRAF, CHRDL1, ETV4, PLIN1, KRT6A, CYP27A1, TEAD1, TCF4, EPHA1, PTRH1, SCEL, FBP1, TUBB2A, ADCY5, ECSCR, SHROOM3, HIPK2, PGF, TTC9, SMIM5, AQP7, ERRFI1, POGLUT3, GJA5, AOC3, FBXO40, GAB3, LPAR6, MLF1, SDC2, IL33, PIM1, AUTS2, ZNF83, RAB37, CD302, OPLAH, PALMD, ARHGAP31, GAB2, CYGB, SERPINB13, MAFB, PDE7B, BTG2, ATF3, ADAMTS2, IRAK3, PAPPA, CITED4, POSTN, KLK11, KALRN, ZNF426, C1QA, SDR16C5, LNPEP, ECHDC2, VWF, CKM, SUSD5, RND1, GPC4, RAI2, NEGR1, LY6G6C, STEAP4, ADH7, STARD9, VCAN, RET, DLX3, PLXNC1, GRIP2, ALDH9A1, IL17D, DCT, BGN, PDK3, JADE1, CD33, MYBPC1, ZCCHC24, ATP1A2, KRT2, KIF17, SPRR2A, SCN2B, SPTLC3, C12orf75, HOOK3, ID4, ASPG, MERTK, DIO2, SUSD2, SV2B, KRT78, PTGIS, ARHGEF15, SERPINB9, MAN1A1, TRPM2, COL4A1, PITX1, TRPV2, IL2RA, THSD4, ADAMTS1, GLI2, GRB10, VASN, ME1, LY96, ANKRD35, MMP2, HSPB6, ZBTB7C, ITGA4, TIPE3, SLIT3, PLD4, CAPN14, SOBP, CLDN17, RPTN, CLYBL, BPGM, TENT5C, PPM1M, ATP13A4, SLC40A1, UPK1A, LMAN1, ITGA11, SOD3, S100A4, AFF1, EMX2, CRAT, EFHD1, ULK2, CYP4B1, CPQ, PLCB2, PLAGL1, TMEM45B, TMEM204, LYPD3, LMCD1, ELN, PDE1B, GPX3, DEGS2, HIC2, CLCN5, BACH2, GFRA2, PHLDA2, LGALS12, ZFHX4, THEMIS2, CRLF1, SHE, CEACAM7, MYOM1, MLANA, IL2RG, KRT6B, CTTNBP2, ATP2B2, KRT23, CLDN5, MAGEH1, B3GALNT1, CYBRD1, TEX101, PMP22, GLB1L2, ANGPT2, C11orf96, ADGRF5, MLPH, TMEM176A, ZFP36, CTSF, SERPING1, PDE10A, CLCN4, DCLK1, HLA-DQA1, SCIN, TTC28, SEMA5A, HNMT, FABP3, TXLNB, HCST, INSYN1, CALML3, ADCY2, ABCA6, EGR2, TAGLN, DOCK9, ME3, SERPINB4, KDR, ZNF486, PIK3C2G, ZNF816, ADGRG2, HEPHL1, BOC, OTULINL, GIMAP1, SERPINB8, NELL2, FBLN5, SIAH3, ST6GAL1, GPR157, ARMH4, RNF11, CPEB1, CPEB2, COL6A6, CLEC3B, RGL1, COL6A3, SPRY1, EMP3, TXN, SEMA7A, ME2, TUBA1C, ARHGAP40, CNN3, EVC2, DNAJA4, TMX4, NBEA, ADGRA2, KCNE4, CLCA4, FAIM2, BTBD19, CHADL, TRIM7, CD247, PALM2AKAP2, FOXF1, VPS4B, SEH1L, EDNRB, TMEM178B, ZEB1, GNG2, HHEX, NAV3, FAM124A, CD99, TEC, SH3BP5, ADAM23, CSF3R, AEBP1, IGSF10, ADIPOQ, TMEM150C, DPYSL2, PARD3B, ARHGAP6, NEXN, DSC1, CYB5R2, AREG, COTL1, SAMHD1, CWH43, MALL, ALDH1A2, DDAH1, ZNF772, MMRN1, DSP, CD53, SAMD5, ZNF613, RNASE6, TNNI1, BARX2, ARC, CNTN4, BTNL9, LHX8, CSF1R, KIAA0040, TNFRSF1B, KCTD12, UTRN, GREM2, CHN1, PTGER4, SLC8A1, PLVAP, CYP2U1, ARL4C, CXCL10, TMEM98, HLA-DRA, ENPEP, MEOX1, LSP1, TNFRSF19, CSRP3, ARMCX3, KLF4, PPP1R3C, CALML5, RNF222, XYLT1, MSRB3, LOXL1, IL22RA1, TENM4, FAM78B, FBLN7, MFAP4, ANKRD37, PDZRN3, CTSH, RHOBTB1, BCL6B, ATP2B1, VSIG8, NPAS2, S100A14, CD55, TNFRSF18, SNX20, SFT2D2, C1QB, SLC66A2, PCDHGB4, RAB27B, RAET1E, OVOL1, GFOD2, RGS16, NCAM1, LAMA2, PTPN7, FN1, PKNOX2, SPINK7, BRI3BP, FZD8, DOK2, FAM13C, MTAP, HS3ST3B1, EREG, RGMA, NFATC1, RENBP, NDUFB2, ACVRL1, ZNF470, CD209, FOXE1, LDLRAD4, CYP3A5, AP1S2, PKIB, CPE, NHLH2, TUBB6, NAAA, GBP6, PRKD1, EDNRA, SACK1C, GATA2, CDKL5, ZG16B, SH3BGRL2, SCN1B, PGBD5, ATP6V1C2, FSTL1, MAGED4, SMAD4, ZNF469, AQP1, STX11, LRRC17, NUCB2, SPRR2G, ZFP3, CPXM2, PODN, GIMAP5, LRRC25, HSPA4L, LYNX1, SIRPA, MAL, LONRF1, ODC1, ELMO1, LPAR1, ADAM33, ZNF626, DTNA, ITGA7, NFIA, PODXL, STAT5A, MUSTN1, ARMCX4, TGFBR3, FNDC4, PRSS27, FAM171A1, TMEM158, KCNK7, CD34, PTPRM, HORMAD1, GJA1, CPAMD8, MAF, SLC13A4, PDLIM5, KRT4, BMP4, HPSE, FZD4, VSIG10L, ZAP70, ENPP4, MVB12B, SLC16A9, VSTM4, COX7A1, CSRNP1, TMEM119, HLA-DPA1, TCEA3, ATP2A3, CSTA, GRAP, IL1R1, CLEC5A, KIF26B, PPP1R3B, ZNF675, IMPA2, THBS2, DUSP4, NKG7, IL10RA, POU3F1, BICDL2, ZNF134, B4GALNT3, GRID1, MARCO, SLC7A2, ZBED2, ARSG, CRIP1, FXYD1, ETV5, GFRA1, EGR1, HLA-DQB2, STAB1, PTGER3, RPL3L, GNA14, COL6A1, TSHZ2, PALD1, KCNJ12, LGR6, RASAL3, CYB5A, FLG, CLIC5, GNLY, CCN5, CPA4, EBF4, NT5E, PID1, ASCL2, PARD6G, NSG1, GSTM3, LPAR5, TGFBR2, ADAM19, DOCK10, KRT14, DUSP6, DSG3, TESPA1, MACF1, SLC5A1, ABLIM1, FUT6, DHRS11, GJA4, FADS6, ANK2, PKP1, FOXN1, GNB4, TMEM176B, MPEG1, SLC22A3, SLC2A10, RTL5, LILRB1, GXYLT2, ETNK2, EIF1AX, HSPA2, KRT1, WDR7, ITGA9, ZNF320, GPD1, GTPBP6, SACS, ZDHHC15, SYNPO2L, DEFB1, TRPS1, NID2, S100A12, F10, PLIN4, PTPRD, IL36RN, PLIN2, L1CAM, IL20RA, ZEB2, CADM4, LZTS1, ELOVL6, CD200, EFCC1, MANSC1, ABCA8, MCAM, HSPA6, LDB3, DUX4, DIPK1B, POF1B, SLC10A6, PRSS3, MPZL3, WEE1, GUCY2C, SSC5D, CYSLTR1, TNXB, HTRA3, VIM, SH3RF3, MS4A7, RIPOR2, CD5, FOS, MAFF, TCN2, NIBAN2, HMGCS1, JAM2, CREB5, ANKRD33B, SYT11, LACC1, NINJ2, ARHGAP20, CSTB, ZNF185, NCCRP1, RAB25, FCGRT, LIX1L, CYS1, CAVIN1, ADAP2, COL4A3, PPARG, DBI, PLEKHG6, KLHL41, IRS2, COL4A2, CRISP3, PAG1, MAGED1, PERP, DYNAP, PIK3CG, APLNR, NOS1, NKAIN1, RHBG, GASK1B, LRP3, FNDC5, PCDHGA2, HSPB7, DAAM2, SLC25A25, PDE1A, UCHL1, ZBED1, INMT, ALOX5, GYG2, MT1G, HLF, FBN1, CHL1, NR4A2, DUSP1, FGL2, PDE12, PKHD1L1, CYP2C18, TRIB1, KBTBD11, TRIL, PCLO, ITIH5, KDM7A, NTRK2, KRT31, WASHC2A, EDN1, FYN, IGFBP5, EMP1, ADAMTS9, IL36R, SLURP1, ADRA2A, CENPU, IFI6, WNT11, SIPA1L2, LMOD3, CAVIN4, EPHB6, LIMCH1, GOLGA4, SERPINA5, FAS, PLEK, ENG, GYS2, AMOT, IL34, DKK3, RUNX1T1, RRAD, COL21A1, AKNA, LFNG, GAN, ALDH5A1, RIMBP2, ZNF649, ARHGAP9, PIK3AP1, LGALS9B, CTNNBIP1, CADM1, TTYH2, SORBS1, CRYBG2, CRYAB, FAM107A, SCNN1B, PDK4, CORO6, PRKG1, CFD, LAPTM5, E2F2, CASQ1, ZNF407, VILL, MN1, SFN, SERPINF1, HLA-DRB1, TMEM220, FCGBP, LUM, ACTN2, A2M, IFT74, CCN2, MYLK3, SBSN, IGFLR1, CCL5, CD8A, PLA2G4E, NIPAL1, MAP1LC3A, LRRN4CL, DCN, ESAM, IGDCC4, CES4A, USP2, FGD5, DMKN, PHACTR1, CYSRT1, DUSP2, ZNF468, SPRR2F, ANGPTL2, NRAP, DYNLT3, LGALSL, SMOC2, STK40, KL, UACA, NRCAM, TIFA, KLHL6, ZNF585B, LAYN, OLFM1, COL14A1, TLL1, CTPS1, FHIP1A, IVD, PRIMA1, RLIG1, GDPD3, FMOD, CORO1A, PTPRG, GNG11, LAMA4, S100B, SLC9A4, TMEM52, TIMP2, ARHGAP44, CDKN1C, RUNX3, PRKX, ZNF662, SEMA3D, TMPRSS11E, RASL12, PYGM, SOX18, PLAC9, TMEM25, ADAMTSL1, ELOVL4, EXPH5, COL1A2, PLXNA3, THBS4, SRL, RAET1L, PPL, CES2, SLC43A1, MACC1, C7, FAM149A, AIF1L, MYOT, NXPH3, ALOX5AP, ZNF699, TMEM231, GJB2, SLC30A1, CREB3L1, ARHGAP25, TIE1, CADPS2, CREB3L2, PCDHGB5, GAS7, JPH2, AOX1, NFIX, MEGF9, DACT2, SHANK3, LTBP2, NGEF, HLA-DMB, FCGR3A, NPR3, DSEL, CAND2, MCF2L, MRM3, SELP, PLA2G12A, PCP4L1, DLC1, CNNM1, TCAF2, CD3D, TBXAS1, CLIC3, RPRD1A, AKAP19, EPHX3, LAIR1, ACAT1, TST, FLNC, SASH3, IVL, FBXL16, CMYA5, GULP1, RTN1, GUCY1A2, PCDHGB6, PEBP4, CPED1, RNASE1, IRAG1, ELF5, GALNT15, NAMPT, NRN1, ATG9B, TTN, GPM6B, ENDOU, GSTT1, SERPINB1, MAMDC2, ADARB1, COL5A3, NDRG4, MS4A2, KHDRBS3, EYA1, GSTM5, PRUNE2, DEGS1, BNC2, PPP2R1B, NFATC2, COL1A1, OXCT1, TTC22, APOE, MAP1B, ITGAX, NR4A1, MYL11, SASH1, PLA2G4F, HS3ST6, MOSPD2, EMID1, LY6D, SERPINB5, RFTN1, SEMA3G, CCR6, LRRC4, JUND, FKBP10, SOX17, CDA
Column: 41598_2019_44143_MOESM4_ESM.xls-Sheet1-Unnamed_8
Caption: Dataset 3

Genes (672): SYT12, CENPF, SLX1A, TUBG2, SERPINB10, ARRDC1, NTHL1, DOLK, P3H4, PIF1, ZDHHC4, FANCA, DKK1, SEMA3A, SRPX2, MDC1, AARS1, CDPF1, MCM2, BMP1, GGT1, GATA6, EPCAM, TACC3, NRBP2, MAFA, EPHB2, CDKN3, MICA, MROH7, MYOF, LAMA5, LRR1, PDZD7, SCX, CKS2, TRPV4, FAT1, ACOT7, GMNN, BCO2, SCARB1, APOBEC3B, TOP2A, ACOT13, CD276, HPDL, GDPD5, TYMS, COX6B2, KREMEN2, TINAGL1, MMP28, KNSTRN, IGF2BP3, WNT3A, PLAAT3, HOXA10, CDH24, SDHA, CCNB2, SLC29A2, XRCC3, GFER, KIF23, DEPDC1B, PLAAT4, KANK4, ANKRD10, PCSK9, TMEM106C, PSMB10, CCDC190, CENPM, CDH8, PHF19, TRPV6, SLC7A5, FIGNL1, TOMM34, UBXN10, OLR1, C15orf40, VAV2, SERPINF2, FOXD2, PANX2, TK1, PTGES, RUMY1, TSPAN15, BCAR1, UQCC2, TRIB3, SLC3A2, SOX13, PTPRS, ELFN2, HSF4, SLC67A1, IRX4, GNPDA1, NUDT1, HJURP, MMP1, HRK, STRC, POLA2, SLC25A35, SPIN2B, CCDC127, PCED1A, S100P, PAPLN, PYCARD, RAB15, ACP6, TP53I11, MDK, TNK1, NOXA1, CYB5D2, CIBAR1, IFITM3, ATF7IP2, HOXA1, ARHGAP11A, DNAH5, TMEM132A, SLC52A1, ACOT11, DSG2, SPC24, GPRC5C, SKA1, TNFSF9, GSDMB, MPPED2, FST, TAPBPL, SLC2A6, SLC29A3, FAM181B, PCDHGA11, NRG1, ASF1B, NRM, HAUS8, TMEM138, FBXL8, VILL, AURKA, PSMG3, PRRT1, PIERCE1, KNDC1, ARID2, DOCK5, C21orf58, RAD54L, RTP4, CCNA2, SRGAP3, KLK1, MAD2L2, HASPIN, MTUS2, PIR, DPP3, CACNG4, TOR4A, FMO3, CCDC57, MSANTD3, NTN5, STRA6, PCSK4, MYBL2, MUC16, ZNG1F, PCDH7, SIGIRR, DLK2, BSG, SECTM1, RHPN1, HEY2, FANCI, SLC26A6, NXNL2, FOXF2, PLAAT2, ACOT1, LAMA1, CCNF, COL4A5, KRT8, ESPN, MXD3, NEU1, RCCD1, TSPAN1, CTNNAL1, NKX2-1, CTSD, SLFN13, RCOR2, IL40, HIBADH, ISYNA1, INF2, LETM2, OSBPL7, HOMER3, MUC4, MBOAT1, SPAG5, CAMK2N1, ERN2, SLC5A5, KIF20A, CKAP2L, CDH3, UBXN11, MICB, FANCG, CCNO, NPY4R, CEL, CAMK2A, CDCA2, ANTKMT, RAD51AP1, CFAP263, B4GALT4, URM1, HOXA13, IFI35, PLK1, SPIRE2, ZNG1E, CTSH, KIF4A, DEPDC1, CDCA8, CDC25B, SERPINH1, LYPD1, NDUFA8, SPOCD1, CHTF18, FRMD5, WHRN, C5orf34, SSH3, PKN3, GDPD2, CAV1, E2F7, OIP5, MELK, PROM2, RTN4R, CENPS-CORT, HEXA, GABRE, CHKA, PDLIM1, NTMT1, SLC35D2, ZNRD2, TMEM52B, WDR90, BLM, CPAP, FADS3, SMAD6, AJUBA, ANO9, INPPL1, SLC16A2, TROAP, TRIM45, OLFML2A, ADAP1, INHA, KDM1A, DISP2, MC1R, TPX2, ITGA3, HMGA2, GRAMD2A, PKM, SLC68A1, MISP, B3GNT3, SLC50A1, PRIM2, KMT5C, KLHL17, SLC1A3, AGRN, DNAAF3, PTPRU, WNT10A, PAQR4, HMMR, HES5, CDK18, LEMD1, HMGB3, SEMA3E, REEP6, CMTM4, MPP2, METRN, CDKN2A, SULT1A3, NRG4, GTSE1, GINS4, MAN1B1, CENPA, BIRC5, RACGAP1, SPATA33, PIMREG, EVA1A, HAP1, NCAPD2, HTR7, ASPM, FOXM1, ABRACL, PSMB9, PKMYT1, RIN1, WNT3, PTPRH, PBK, NANS, ARAP3, BRMS1, FANCD2, RHPN2, MTFP1, POGLUT2, GCNT1, CCNJL, MKRN3, SACK1E, KCP, RHOBTB3, KIFC1, YBX2, FHOD3, CIT, RPL39L, SIX4, P2RY6, RAD51, HENMT1, MST1R, KIF24, PTTG1, CFAP119, SCTR, PTK7, PNPLA3, KIF14, CRIP2, ID3, SEMA6D, FCHO1, TSPAN10, CDC6, NUP62CL, PCED1B, CDK10, HEY1, ICAM5, ARL16, HACD3, HROB, TESMIN, CEP55, LETMD1, GSDME, DENND3, NKX2-8, ECT2, TRIP13, SREBF1, LRRC73, ARHGEF39, MKI67, TICRR, KCNH4, ADGRB2, TKFC, TJP3, PRODH, DNTTIP1, UGT1A6, CDC20, EXD3, ARSI, ZBTB25, LAMC2, DUSP9, OVGP1, PADI3, NTF4, AGR2, TMEM253, CFAP73, CHST14, SAMD11, EPB41L4B, THNSL2, PSMB7, PSMB8, CARD10, LAPTM4B, TRPM3, PLCE1, IFITM10, DOK7, PIP5KL1, CKS1B, OVOL2, JAG2, FGD3, MYO16, CDC42EP3, COMMD4, PSTPIP2, MGAT5B, SPINDOC, AGAP9, SUSD3, NEK2, CENPW, PRSS23, FBN2, SLC48A1, CNNM1, CLMB, DNAAF5, NUDT14, ALCAM, GPNMB, MTFR2, CYB5B, ENDOG, PTHLH, ARHGAP8, TOR2A, RNASEH2A, KYAT1, PGP, FAM20C, CDT1, ZNF488, EXO1, ENKD1, KCNH3, SIX2, ANLN, RPA3, CCDC24, PATL2, MTRF1, PRC1, PSRC1, SPC25, CENPV, ALPP, AP5Z1, DBF4B, CPNE7, COPZ2, BUB1, BUB1B, KIF18B, AK7, CENPI, RNF207, IQCE, TMEM223, EYA4, GDF15, BAIAP3, MATN2, HES2, CHP2, CTXN1, GPX2, NALCN, SPMIP4, ADA, ARHGDIB, UNC5CL, RAB26, ERP27, SLC16A5, ABCC3, PCLAF, RMI2, MMP10, BCAM, NCAPH, GRIN2D, KNL1, ZNF169, C1QTNF6, TRIM27, IQGAP3, P2RX6, NUDT22, LAMB3, ACTMAP, DNAAF19, CYP2S1, ANKRD13B, WNT7B, KRT18, FADS1, ZNF704, RUMY2, CENPN, BSCL2, RGL3, ITGB4, TMEM44, AURKB, ATP6V1B1, WRAP53, ACD, FTH1, ZNHIT2, CHST7, SCD, MVP, CFAP251, CDCA5, DPH7, HNF4A, TG, CNTNAP3B, CDK2AP2, PBX4, ATOH8, HEXIM2, SEZ6L2, CD38, ZWINT, BORA, SHCBP1, GOLGA8A, FYB1, DUSP10, CCDC14, CHLSN, DMRT2, ST6GALNAC2, GOLM1, GINS2, UBE2C, PTPDC1, ELAPOR1, CDCA3, CDC45, DAPK1, ALDH3B1, SLC4A11, TAPBP, ID1, SPDL1, RAB32, NUF2, KIF2C, TONSL, CDK1, GPR161, UBE2T, POU2AF3, LRRC8D, ARL14, HES4, LPCAT4, CASP8, FOXA1, SKA3, CLDN8, NPIPB3, RASGRF1, GPR39, KRT19, SLC2A8, RHOT2, NGFR, ZNG1B, KCNN4, AUNIP, HCFC1R1, NPIPB7, EPB41L1, FOLR1, BMF, UNC13C, WFDC2, NUSAP1, MTHFS, GDA, STEAP3, HSD17B3, MRPL28, PPP2R2B, HID1, PIGL, SPECC1, DTX4, PLCD3, TNFAIP2, TGFBI, BCAR3, PXN, MSLN, IER5L, NDC80, CKB, MUC20, ZDHHC12, STON1, EME1, SULT1A4, BRAT1, H2BC15, PRR11, ASS1, ANKRD18B, C6orf141, RECQL4, VWA7, RFC4, FEN1, SYBU, DLGAP5, CARD19, TEDC2, DCST2, CITED4, ABCD1, FBP1, MMP15, KIF18A, STRIP2, WDR54, NAPRT, TJAP1, ALDH1A3, FA2H, TEDC1, DYNC2I2, LDHB, CCNB1, LAMA3, CDC25C, HR, RUMY4
Column: 41598_2019_44143_MOESM4_ESM.xls-Sheet1-Unnamed_16
Caption: Dataset 3

Paper: PMC6547758 (part 1 of 6)
